Paper: PMC10788730
Source: Rummagene, which extracts columns of genes from supplementary tables. Genes are given as human symbols even where the study used another organism, and not in the table's order.

Column: jcav15p0955s1.pdf-1-BCHE
Genes (43): CASP3 CCNE1 CCR5 F2 CCKBR ESR1 CREBBP ERBB2 EDNRA CTSB FGF2 CA4 FGF1 CAPN1 BCL2L1 CASP8 BCL2 EDNRB ESR2 FFAR1 CA9 CNR1 CTSD F3 F10 ELANE BRD4 CALCRL EGFR CDK4 CTSE CXCR1 DPP4 BRAF CCR2 F11 F9 F2RL1 CYSLTR2 CXCR2 CA2 CCND1 CDK2

Column: jcav15p0955s1.pdf-2-GRIN1
Genes (38): MDM2 HTR1B METAP2 GRIN2A MAP3K14 KDM5A MAPK3 HTR1D HSP90AA1 HDAC1 NFKB1 ITGB5 MMP2 MET IDO1 HTR2A IDH1 HPSE MCL1 JUN ITGA4 GSK3B HTR3A KCNH2 MAPK1 HRH2 ITGAV HTR2B IKBKB MME MAPK8 MAPK14 NAMPT GRIN2B MAOA MMP9 MMP1 IL2

Column: jcav15p0955s1.pdf-3-NOS2
Genes (42): PRKCA NPY1R PTGS2 PGR PIK3R1 S1PR3 PPARG SIRT2 PIK3CA TLR9 S1PR2 SSTR2 TGFBR1 PLAU PTAFR NR3C1 PLA2G4A SLC2A1 PTGES SLC22A12 TERT SLC6A3 PPP1CC PSEN2 SSTR5 PPARD TACR1 PIM1 PARP1 PLA2G2A PTPA PSEN1 PRKCQ PDE2A PRKCB OPRK1 PTGER4 NOX4 PRKCD PRKDC PTK2 STAT3

Column: jcav15p0955s1.pdf-4-TOP1
Genes (6): VDR VEGFA TPSAB1 TRPV4 XDH TP53
